Paper: PMC10238093
Gene lists read by software from the paper's tables and supplementary files (Rummagene). Names were converted to human gene symbols, whatever the organism studied; row order is not kept.

Column: elife-85633-supp1.docx-3-Analyte; elife-85633-supp1.docx-5-Analyte; elife-85633-supp1.docx-6-Analyte
Caption: and mPI at day 3, the wound diameters were vastly different at day 10 (**Supplementary file 1a**)  Supplementary tables.(a) Injuries to the panniculus carnosus muscle from CTX and mPI have comparable diameters at day 3, but are significantly different at day 10. (b) Schematic showing differences in injury response and regeneration between cardiotoxin (CTX, acute injury) and muscle pressure injury (mPI, chronic wound). (c) External wound area in Myoglobin−/− and age- and sex-matched Myoglobin+/+ mice in the initial days following mPI, using 5 mm magnets. (d) Luminex measures of various cytokines, chemokines and growth factors between Myoglobin+/+ and Myoglobin−/− tissues, three days after mPI. (e) Treatment arms for 5-month-old mice with mPI. (f) Luminex measures of various cytokines, chemokines and growth factors between saline- and DFO-treated, three days after mPI. (g) Luminex measures of various cytokines, chemokines and growth factors between saline- and DFO-treated, ten days after mPI. (h) Specific pathogen free status of animal housing facility
Genes (10): CCL3, CCL5, CCL7, CXCL12, CXCL16, IGF1, IL10, IL4, SERPINE1, VEGFA
